Paper: PMC10325787
Source: Rummagene, which extracts columns of genes from supplementary tables. Genes are given as human symbols even where the study used another organism, and not in the table's order.

Column: fnins-17-1186312.pdf-2-Abbreviation
Genes (22): VEGFA CCL27 HGF IL2 IL18 MIF CXCL9 IL9 KITLG CSF1 TNFSF10 CCL7 IL4 IL17A IL5 IL6 IL13 CCL5 IL7 CCL2 CSF3 IL10
